Paper: PMC5993144
Gene lists read by software from the paper's tables and supplementary files (Rummagene). Names were converted to human gene symbols, whatever the organism studied; row order is not kept.

Column: 40880_2018_289_MOESM5_ESM.docx-0-Gene
Caption: database (Internal ID: 812) provided survival data connected with these 137 genes (Additional file **5**)  Additional file 5: Table S5. Hazard ratio (HR) of death for genes in the pathway in cancer that are differentially expressed in pancreatic cancer, based on data in two databases
Genes (137): AKT3, APC, BAX, BCL2, BCL2L1, BCR, BID, BIRC3, BIRC5, BMP4, CASP3, CASP8, CBL, CBLB, CBLC, CCND1, CDC42, CDH1, CDK6, CDKN2B, CKS1B, CKS2, COL4A1, COL4A2, COL4A3, COL4A5, CSF1R, CSF2RA, CSF3R, CTNNA1, CTNNB1, CXCL8, CYCS, DVL3, E2F3, EGF, EGLN3, EP300, ERBB2, ETS1, FAS, FGF12, FGF6, FGF7, FGFR1, FGFR2, FLT3, FN1, FOS, FZD1, FZD2, FZD6, FZD7, GLI2, GLI3, HDAC1, HGF, HHIP, HIF1A, HSP90AA1, IGF1, IKBKB, IL6, ITGA2, ITGA2B, ITGA3, ITGA6, ITGAV, ITGB1, JUP, KIT, KITLG, KLK3, LAMA2, LAMA3, LAMA4, LAMB1, LAMB2, LAMB3, LAMC1, LAMC2, LEF1, MAPK1, MAPK9, MECOM, MET, MITF, MMP1, MMP2, MMP9, MYC, NFKB1, NFKBIA, PDGFRA, PDGFRB, PIK3CA, PIK3CD, PIK3CG, PIK3R1, PIK3R5, PLD1, PPARD, PPARG, PRKCA, PRKCB, PTGS2, PTK2, RAC1, RAC2, RALA, RALBP1, RARA, RARB, RB1, RBX1, RUNX1, RUNX1T1, SKP2, SLC2A1, SOS1, STAT1, STAT3, STK4, SUFU, TCF7L2, TGFA, TGFB1, TGFB2, TGFB3, TGFBR1, TPR, VEGFA, VEGFC, WNT2, WNT5A, WNT6, ZBTB16

Column: 40880_2018_289_MOESM6_ESM.docx-0-Gene
Caption: of 325 genes co-expressed with CKS2 were identified (absolute r > 0.5; Additional file **6**)  Additional file 6: Table S6. Genes associated with CKS2 expression level in pancreatic cancer tissues, based on data in The Cancer Genome Atlas
Genes (105): ANLN, ANP32B, ATAD3A, BIRC5, BRIX1, BUB1B, CBX3, CCNF, CCT5, CDC45, CDCA8, CDKN3, CENPI, CENPK, CENPP, CENPU, CEP55, CHAF1A, CHEK2, CIP2A, CKAP2L, CKS1B, DCUN1D5, DDIAS, DLGAP5, DNAJB11, DNAJC9, DSCC1, DSN1, DTYMK, EIF3B, EIF5A, EME1, ESPL1, EXOSC2, FOXM1, FTSJ1, GINS1, GINS2, H2AZ1, H3C12, HMMR, HSPD1, KIF18A, KIF23, KIF4A, KPNA2, MCM2, MCM4, MED10, MELK, MESP2, MIX23, MKI67, MRPL13, MRPS30, MTBP, MYBL2, NCOA1, NEIL3, NIT2, NTMT1, NUTF2, NXT1, ORC6, OSER1, PCLAF, PDZD11, PLK4, PLP2, POC1A, POLR2D, PPIAL4C, PPIH, PRC1, PSMA2, PSMA6, PSMC3IP, PSMD13, PSMD14, PUM3, RAD51, RECQL4, RFC5, RMI2, RRM2, RUMY4, SEC13, SKA3, SNRPA1, SPC24, STIL, TICRR, TOP2A, TPD52L2, TPX2, TTK, TUBA1B, TYMS, UBE2T, UHRF1, UQCRH, WDR76, ZNF695, ZWILCH

Column: 40880_2018_289_MOESM6_ESM.docx-0-Gene_1
Genes (106): AHSA1, AIMP2, ALG3, APOBEC3B, ARPC5L, ASF1B, AURKA, BLM, CCNA2, CCNB1, CCNB2, CDC20, CDC25C, CDCA2, CDCA4, CDK1, CENPA, CENPE, CENPF, CENPH, CENPL, CENPO, CENPW, CEP68, CMC2, CYC1, DEPDC1, DPM1, DTL, EBP, EFCAB11, EIF5AL1, ELOC, ENY2, ERCC6L, EZH2, FANCA, FANCB, FANCI, FASTKD4, GGCT, GTSE1, H2AX, H3C2, HASPIN, HNRNPC, HSPE1, KIF11, KIF15, KIF18B, LRR1, MAD2L1, MND1, MRPL17, MRPL37, MRPL47, MTFR2, NCAPG, NCAPG2, NEK2, NOP10, NUDT1, NUF2, NUSAP1, PAICS, PAIP1, PARPBP, PCNA, PDCD5, PHF5A, PIF1, PKMYT1, POLE2, POLE3, PPIA, PRIM2, PSMA3, PSMA5, PSME2, PSMG3, PTMA, RACGAP1, RAD54L, RAN, RANBP1, RFC2, RIBC2, RNASEH2A, RRM1, RUMY2, RUVBL1, SAPCD2, SET, SGO2, SHCBP1, SMC4, SNRPD3, SPAG5, STIP1, TARS1, TRAIP, TROAP, TXN, WDR62, ZDHHC15, ZWINT

Column: 40880_2018_289_MOESM6_ESM.docx-0-Gene_2
Genes (104): ARHGAP11A, ARPC3, ASPM, AUNIP, AURKB, BANF1, BCL2L12, BUB1, BZW2, CCT6A, CDC25A, CDC6, CDCA5, CDT1, CENPN, CHEK1, COA4, CSE1L, CSTF2, CYCS, DBF4, DIAPH3, DMC1, E2F1, ECT2, EFTUD2, EIF2S2, EIF4A3, ESCO2, EXO1, FANCD2, FEN1, GINS4, GLRX3, HELLS, HJURP, HMGB2, KIF14, KIF20A, KIF22, KIF2C, KIFC1, KNSTRN, LSM5, MCM10, MCM6, MGME1, MRPL15, MRPS22, MRTO4, NANS, NCAPH, NUP37, OIP5, ORC1, PBK, PEDS1, PFDN4, PIMREG, PLK1, POLA2, POLQ, PSMA4, PSMA7, PSMB7, PSMD7, PSRC1, PTTG1, RAD18, RAE1, RAI2, RALY, RCC1, RFC4, RHEBL1, RPA3, RRAS2, RUMY1, SF3B6, SGO1, SIAH2, SKA1, SMS, SNRPB, SNRPB2, SNRPF, SNRPG, SNX8, SSBP1, TCF19, TK1, TMSB15A, TOMM5, TRIP13, TUBA1C, UBE2C, UBE2S, UCK2, UQCRHL, VRK1, WDHD1, XRCC2, ZMYND19, ZNF367
